Paper: PMC10970431
Gene lists read by software from the paper's tables and supplementary files (Rummagene). Names were converted to human gene symbols, whatever the organism studied; row order is not kept.

Column: foods-13-00960.nxml-Table_5-microRNA
Genes (14): CASP2 CASP9 CLU DNAJA1 DNAJB9 DNAJC10 GPX5 HSBP1 HSPA2 HSPA4 HSPBAP1 HSPH1 SERP1 TP53AIP1
